Gene lists read by software from the paper's tables and supplementary files (Rummagene). Names were converted to human gene symbols, whatever the organism studied; row order is not kept.

Genes (6): ATF3, FOSL1, HBEGF, FOSB, G0S2, GEM
Column: 41598_2026_59527_MOESM1_ESM.pdf-0-Unnamed_0

Paper: PMC13594198
